Source: Rummagene, which extracts columns of genes from supplementary tables. Genes are given as human symbols even where the study used another organism, and not in the table's order.

Genes (15): COP1, FBXO40, HECW2, HERC2, HUWE1, PRKN, PSMD10, UBE3A, UBE3B, UBE3C, UBL7, UBR7, USP45, USP7, USP9Y
Column: JNC-139-1081.nxml--Gene
Caption: an important role in the regulation of synaptic function and plasticity (Hanus and Schuman **2**)  ASD/ID risk factors in ubiquitin proteasome system (UPS) genesUBE3AUBE3BUBE3CUBR7PARK2FBXO40RFWD2Cullin 3Cullin 7HECW2HERC2HUWE1UBL7PSMD10USP9YUSP45USP7

Paper: PMC5215415
